Paper: PMC12586503 (part 2 of 4)
Source: Rummagene, which extracts columns of genes from supplementary tables. Genes are given as human symbols even where the study used another organism, and not in the table's order.

Column: 41598_2025_22350_MOESM2_ESM.xlsx-suppl7_CMS3vs124-Unnamed_18
Genes (2439): A1BG, A3GALT2, AACS, AADACL3, ABCA7, ABCB10, ABCB9, ABCC2, ABCC5, ABI3, ABLIM1, ABLIM2, ABTB1, ACACB, ACE2, ACER2, ACKR3, ACOX1, ACSF2, ACSF3, ACSL1, ACSL6, ACTB, ACTG2, ACTL7B, ACTL8, ACTR3B, ACTR3C, ACTRT1, ACTRT2, ACVRL1, ACY3, ADA, ADA2, ADAM12, ADAM22, ADAMTS1, ADAMTS15, ADAMTS18, ADAMTS2, ADAMTS5, ADAMTSL2, ADAP1, ADARB2, ADCY2, ADCY3, ADCY7, ADCYAP1, ADD1, ADGRA1, ADGRB1, ADGRB2, ADGRD1, ADGRG1, ADORA2A, ADPRHL1, ADRA1A, ADRA2C, ADRB3, ADSL, ADSS1, AEBP1, AEBP2, AFAP1, AFAP1L2, AGAP1, AGAP3, AGFG1, AGO2, AGO4, AGPAT2, AGPAT3, AGPAT4, AGPS, AGR2, AGR3, AGRN, AHDC1, AHNAK, AIMP2, AJAP1, AJM1, AK1, AK2, AKAP11, AKAP7, AKR1B15, ALB, ALDH1L1, ALDH1L2, ALDH3B2, ALDH4A1, ALOX15, ALOX5AP, ALPI, ALS2CL, ALX3, ALX4, AMBRA1, AMDHD2, AMPD3, AMZ1, ANAPC16, ANAPC2, ANGPT2, ANK2, ANK3, ANKDD1A, ANKH, ANKRD11, ANKRD22, ANKRD23, ANKRD24, ANKRD28, ANKRD30A, ANKRD34A, ANKRD37, ANKS1A, ANKS3, ANO1, ANO7, ANO9, ANP32A, ANXA11, AOPEP, AP1S2, AP2A2, AP3M2, AP4S1, APBB1, APBB2, APC2, APCDD1, APOBEC1, APOL4, AQP1, AQP6, ARC, AREG, ARF1, ARHGAP18, ARHGAP22, ARHGAP39, ARHGAP45, ARHGAP6, ARHGAP9, ARHGDIA, ARHGEF10L, ARHGEF7, ARID3A, ARL4A, ARMC2, ARPC1B, ARPC2, ARPIN, ARRB1, ARRDC2, ARSB, ARSG, ARVCF, ARX, ASAP2, ASB13, ASCC2, ASCL1, ASCL2, ASGR1, ASPDH, ASPG, ASPNAT, ATG13, ATG16L2, ATG4B, ATG9B, ATN1, ATOSA, ATP10A, ATP10B, ATP11A, ATP11C, ATP1B2, ATP2A3, ATP5MJ, ATP6V0E2, ATP6V1B1, ATP6V1C1, ATP6V1C2, ATP8B3, ATP9A, ATXN1, ATXN10, ATXN7L1, AUTS2, AXDND1, AXIN2, B3GLCT, B3GNT2, B3GNT6, B4GALNT3, B4GALNT4, B4GALT4, BABAM2, BACH2, BAG3, BAIAP2, BAIAP3, BANK1, BANP, BARX1, BATF, BAZ1B, BBS9, BCAM, BCAN, BCAR1, BCAS1, BCAS3, BCAS4, BCL11B, BCL7A, BCOR, BEGAIN, BEND7, BEST3, BHLHE23, BICD2, BICRA, BIK, BIN3, BIRC7, BLACAT1, BLCAP, BMAL1, BMP2, BPIFB4, BPNT2, BPTF, BRD3, BRD7, BRDT, BRF1, BRI3, BRPF3, BRWD1, BSN, BTBD19, BTBD3, BTBD9, BTRC, C10orf105, C10orf143, C11orf16, C11orf21, C11orf24, C11orf87, C12orf56, C12orf71, C16orf86, C17orf67, C1QB, C1QC, C1QTNF5, C1QTNF8, C1S, C1orf202, C1orf21, C22orf42, C2CD4C, C2orf72, C2orf80, C2orf81, C4orf50, C5AR2, C5orf63, C9, C9orf153, CA12, CACNA1A, CACNA1D, CACNA1F, CACNA1G, CACNA1H, CACNA1I, CACNA2D3, CACNG3, CACNG6, CACUL1, CALM2, CAMK1D, CAMK2A, CAMK2B, CAMKK2, CAMSAP1, CAMTA1, CANT1, CAPG, CAPN1, CAPN11, CAPN12, CAPN5, CAPN9, CAPZA2, CARD11, CASKIN1, CASKIN2, CASQ1, CASQ2, CASZ1, CATSPERE, CBARP, CBFA2T2, CBFA2T3, CBLN1, CC2D2A, CCDC134, CCDC136, CCDC149, CCDC17, CCDC177, CCDC183, CCDC188, CCDC192, CCDC27, CCDC57, CCDC63, CCDC88B, CCDC88C, CCDC93, CCK, CCKBR, CCL2, CCM2, CCN5, CCNG1, CCNJL, CCNY, CCP110, CCSER2, CD160, CD1D, CD200, CD200R1, CD209, CD36, CD3G, CD5, CD55, CD6, CD63, CD72, CD81, CD82, CDC14A, CDC34, CDC42BPB, CDC42EP1, CDC42SE1, CDCA4, CDCA7L, CDH12, CDH15, CDH2, CDH22, CDH23, CDH4, CDH5, CDK19, CDK5R2, CDK6, CDK8, CDYL, CECR2, CEL, CELA2A, CELF1, CELF3, CELSR3, CENPM, CEP41, CERCAM, CERKL, CERS3, CERS4, CES3, CFAP144, CFAP221, CFAP251, CFAP46, CFAP52, CFAP74, CFAP77, CFAP91, CFTR, CGA, CGNL1, CHAT, CHCHD6, CHD1, CHD5, CHD6, CHFR, CHI3L1, CHI3L2, CHKA, CHLSN, CHMP6, CHODL, CHRAC1, CHRM3, CHRM5, CHRNA2, CHRNA4, CHST1, CHST11, CHST12, CHST15, CHST6, CHST8, CHURC1-FNTB, CIAO3, CIB1, CIB4, CIC, CILP, CIMAP1D, CIROZ, CISH, CIT, CKAP4, CKB, CLCN1, CLCNKA, CLCNKB, CLDN15, CLDN22, CLDN3, CLEC3B, CLIC3, CLIP1, CLIP4, CLK1, CLN3, CLSTN2, CLTCL1, CLU, CLUH, CLVS1, CMIP, CMTM4, CNGA3, CNIH3, CNKSR3, CNN2, CNOT12, CNOT6, CNPY1, CNTFR, COA1, COA3, COA8, COBL, COL13A1, COL16A1, COL1A1, COL20A1, COL23A1, COL2A1, COL4A3, COL5A1, COL6A1, COL6A2, COL7A1, COLEC11, COLEC12, COLGALT2, CORIN, CORO1A, CORO2B, COTL1, COX19, CPA4, CPD, CPLX2, CPNE7, CPO, CPPED1, CPQ, CPT1B, CPT2, CPZ, CRABP1, CRACDL, CRACR2A, CRACR2B, CRB2, CREB5, CRH, CRIP2, CRISPLD2, CRMP1, CRTC1, CRX, CRYGB, CRYGN, CRYL1, CSGALNACT1, CSMD1, CSMD2, CSNK1D, CTBP2, CTC1, CTNNA1, CTNNA2, CTNNBIP1, CTNND2, CTNS, CTPS1, CTRL, CTSB, CTSE, CUX1, CUX2, CXCL12, CXCR5, CXXC5, CYB561D2, CYB5R3, CYGB, CYP11B1, CYP17A1, CYP20A1, CYP26C1, CYP27C1, CYP2E1, CYRIB, CYTH1, CYTH3, CYTH4, DAB1, DAB2, DAB2IP, DACH2, DAGLA, DAPK1, DAPP1, DAZAP1, DBNDD2, DCAF12, DCDC1, DCDC2C, DCLK1, DCTD, DCTN1, DDX50, DEGS1, DELE1, DENND10, DENND2B, DENND3, DEPTOR, DESI1, DGKA, DGKG, DGKZ, DHDDS, DHX32, DIAPH1, DIDO1, DIP2C, DIPK1B, DIRAS1, DIS3L2, DISP3, DIXDC1, DKK3, DLGAP4, DLX3, DLX4, DMKN, DMPK, DMRT3, DMRTA2, DMTN, DNAAF5, DNAH1, DNAH17, DNAH2, DNAH9, DNAI3, DNAJB6, DNAJC17, DNASE1L3, DNM1, DNM3, DNMT3A, DNMT3B, DOCK5, DOCK6, DOCK9, DOK4, DOP1B, DOT1L, DPF3, DPH7, DPP4, DPP6, DPP7, DPP9, DPYSL2, DPYSL3, DPYSL4, DRAXIN, DSCAML1, DSE, DST, DTHD1, DTNA, DTX2, DUSP10, DUSP2, DUSP4, DZIP1, E2F1, E2F4, EAPP, EBF2, EBF3, EBF4, ECE1, ECEL1, EDIL3, EDN2, EEF1A2, EEPD1, EFCAB10, EFHD2, EFNA5, EFNB2, EFR3A, EFS, EGF, EGFLAM, EGFR, EHD1, EHD2, EIF2AK1, EIF2B2, EIF3H, EIF4EBP1, EIF4G1, EIF4G3, EIF4H, EIF5A2, ELAC2, ELAPOR1, ELAVL1, ELAVL3, ELF1, ELFN1, ELFN2, ELK3, ELMO1, ELOVL4, ELOVL6, EME1, EMID1, EML1, EMP1, EMP2, EMX1, EMX2, EN1, EN2, ENAH, ENDOD1, ENPEP, ENPP1, EPB41L1, EPB41L3, EPB41L4B, EPB42, EPHA4, EPHA8, EPHB1, EPHB2, EPHB3, EPN2, EPPK1, EPS15L1, EPS8, EPS8L2, EPSTI1, ERAP1, ERC1, ERC2, ERFE, ERI3, ERMAP, ERN1, ESPN, ESPNL, ESRRG, ESYT2, ETFA, ETNK2, ETV6, EVA1C, EVX2, EXOC6B, EXOSC2, EXOSC3, EXPH5, EXT1, EXT2, EXTL1, EXTL3, EYA1, EYA2, EYA3, EZR, F2, FADS2, FADS3, FADS6, FAM107A, FAM107B, FAM110B, FAM114A1, FAM131C, FAM13A, FAM171A1, FAM174B, FAM177B, FAM178B, FAM20B, FAM219A, FAM241B, FAM3D, FAM53B, FAM78A, FAM9A, FANCC, FARP2, FASN, FASTKD4, FAT1, FBLN1, FBLN2, FBLN5, FBLN7, FBN3, FBRSL1, FBXL14, FBXL18, FBXO10, FBXO2, FBXO24, FBXO32, FCER2, FCGR2A, FCMR, FCN2, FDX1, FERMT1, FERMT3, FEZ1, FEZF1, FEZF2, FGD2, FGD4, FGF18, FGF19, FGFR2, FGFR4, FGL2, FHAD1, FHL2, FIGNL1, FIGNL2, FIRRM, FKBP5, FLNC, FLRT1, FLT1, FLT4, FMN1, FMNL2, FNBP1, FNDC1, FNIP2, FOLR1, FOLR3, FOS, FOXA3, FOXC1, FOXD2, FOXE1, FOXJ2, FOXN3, FOXN4, FOXO1, FOXP1, FOXP4, FRMD1, FRMD4A, FRY, FRYL, FSCN1, FSTL4, FTCD, FUNDC2, FUT5, FUT8, FYN, FYRD1, FZD10, FZD2, FZD9, GABRA4, GABRA5, GABRD, GABRP, GAD1, GAL, GAL3ST2, GALK1, GALNT17, GALNT2, GAPDH, GAS2L1, GAST, GATA3, GATA4, GATA5, GATAD2A, GATB, GBX1, GCNT3, GCNT7, GDF10, GDPD4, GEMIN6, GET1-SH3BGR, GET4, GFOD2, GGACT, GHRHR, GIMAP4, GIMAP6, GIMAP7, GIPC3, GJA5, GJB5, GJB6, GLI2, GLI3, GLIS1, GLUD1, GLYATL1, GMDS, GNA12, GNA15, GNAT1, GNG12, GNG13, GNG7, GNL3, GNS, GOLGA7B, GOLM1, GOLT1A, GP5, GPA33, GPAM, GPAT4, GPATCH8, GPER1, GPIHBP1, GPM6B, GPR137B, GPR146, GPR35, GPR37L1, GPR55, GPR61, GPR68, GPR78, GPSM1, GRAP2, GRB10, GRB7, GREB1L, GRHL3, GRIK4, GRIK5, GRIN1, GRIN2C, GRIN2D, GRIN3B, GRIP2, GRK2, GRK3, GRK5, GRM2, GRM3, GRM4, GRM6, GRXCR2, GSE1, GSG1L, GTF2I, GTF3A, GTF3C5, GUK1, GYG2, GYPC, GZMB, H1-0, H2BC13, H2BC5, HAPSTR2, HARBI1, HAUS7, HCN2, HCST, HDAC4, HDAC6, HDAC7, HDLBP, HEG1, HERC3, HERC5, HES1, HEY2, HFE, HHATL, HHIPL1, HHIPL2, HHLA2, HIF1AN, HIF3A, HIVEP3, HJV, HK1, HK2, HLF, HLX, HMCN2, HMGXB3, HOMER1, HOOK2, HOXB1, HOXB3, HOXB5, HOXB7, HOXC12, HOXC4, HOXC5, HOXD11, HOXD3, HPCA, HPCAL1, HPD, HPF1, HPGDS, HRH3, HS3ST3A1, HS3ST3B1, HSD17B12, HSD17B4, HSPA12B, HSPA2, HSPB7, HTR1B, HTT, HYAL1, HYAL2, ICE1, IDNK, IFFO1, IFFO2, IFI35, IFITM1, IFITM3, IFT122, IGF1R, IGF2, IGF2BP1, IGF2BP2, IGFBPL1, IGFL4, IGFN1, IGHMBP2, IGLL5, IGLON5, IGSF21, IGSF9B, IHH, IKBKB, IL16, IL17C, IL1R1, IL1R2, IL24, IL32, IL40, IL4R, IL6R, INHBB, INKA2, INMT, INPP4B, INPP5A, INSR, INTS1, INTS10, IPO11, IPO5, IQCE, IQSEC1, IRAG1, IRF2, IRF2BP1, IRF4, IRF8, IRS1, IRX1, IRX2, IRX5, ISG15, ISLR2, ISM1, ISOC2, ITGA11, ITGAM, ITGB2, ITGBL1, ITIH1, ITIH3, ITIH4, ITM2C, ITPKB, ITPRIP, JAK1, JAK2, JAK3, JAKMIP3, JPH2, JPH3, JSRP1, KALRN, KAT7, KAZN, KBTBD2, KCNA7, KCNAB2, KCNC4, KCNG2, KCNH6, KCNH8, KCNIP2, KCNJ18, KCNJ4, KCNK16, KCNK2, KCNK7, KCNMA1, KCNN1, KCNN4, KCNQ1, KCNQ2, KCNQ4, KCNS1, KCNT1, KCTD1, KCTD15, KCTD17, KCTD8, KDELR2, KDM2B, KDM4B, KDM4C, KDM6A, KHK, KIAA0930, KIAA1217, KIF13A, KIF13B, KIF17, KIF19, KIF1A, KIF25, KIF26A, KIFAP3, KIFC3, KLC1, KLF11, KLF12, KLF14, KLF4, KLHDC8A, KLHL2, KLK11, KLK12, KNDC1, KNSTRN, KPNA6, KRABD2, KRT15, KRT3, KRT38, KRT6B, KRT7, KRT71, KRT75, KRT77, KRT78, KRT8, KRT80, KRT9, KRTAP10-12, KRTAP10-4, KRTAP12-1, KRTAP12-2, KRTAP12-4, KRTAP5-8, KSR1, L3MBTL2, LAMC3, LAMP3, LAPTM5, LARGE1, LARP4, LARP4B, LASP1, LBH, LBHD2, LBX1, LCK, LCMT2, LCN2, LDHD, LDLRAD3, LDLRAP1, LEAP2, LECT2, LEFTY1, LEFTY2, LENEP, LETM1, LGALS2, LGALS3BP, LGI3, LGR4, LHFPL5, LHX2, LHX3, LHX5, LIMD1, LIMD2, LIME1, LIMS1, LIN7B, LINGO1, LMAN1, LMAN2, LMBR1L, LMF1, LMNA, LMO4, LMO7, LMTK1, LMTK3, LMX1A, LMX1B, LOC101929614, LOC400499, LPAR6, LPIN1, LPP, LRCH1, LRCOL1, LRIG2, LRMDA, LRP1, LRP12, LRP5, LRRC15, LRRC32, LRRC4B, LRRC59, LRRC61, LRRC7, LRRC74A, LRRC74B, LRRC8A, LRRN2, LRRN4, LSM6, LSMEM2, LTBP3, LTBR, LUC7L, LY6D, LY6H, LY6K, LYL1, LYN, LYRM4, LYRM9, LYST, LYZL1, M1AP, MAB21L4, MACROH2A2, MAD1L1, MADCAM1, MAG, MAGEA4, MAGI1, MAMDC4, MAML3, MAMLD1, MAN1C1, MANEAL, MAP1LC3B2, MAP2K2, MAP2K3, MAP3K11, MAP3K12, MAP3K13, MAP3K19, MAP3K20, MAP3K8, MAP4, MAP7, MAP7D1, MAPK8IP1, MARCHF8, MARVELD1, MAST2, MAST4, MAT2B, MATK, MB, MBD1, MBL2, MBOAT2, MBP, MCAT, MCF2L, MCM9, MCTP2, MDFIC, MDGA1, MDGA2, MDM2, MECOM, MED12L, MED15, MED24, MED9, MEGF6, MEIS2, MEIS3, MELTF, MEOX1, METTL15, MFAP3L, MFAP4, MFSD2A, MGAT4D, MGAT5, MGLL, MGRN1, MIA2, MIA3, MICAL2, MICALL1, MICALL2, MID1, MINDY3, MIOX, MIS18A, MKI67, MLPH, MME, MMP14, MN1, MNX1, MOB1A, MOK, MORN1, MORN5, MOV10L1, MPL, MPP4, MPP7, MPST, MPZ, MPZL2, MRC1, MRGPRE, MRO, MRPL15, MRPL36, MRPS18A, MRTFA, MSANTD1, MSGN1, MSI2, MSLN, MSRB3, MST1R, MSX1, MSX2, MT1E, MT1F, MT1X, MTARC1, MTCL2, MTG2, MTHFSD, MTMR3, MTMR8, MTPN, MTURN, MTUS1, MUC1, MUC5B, MVK, MXRA7, MXRA8, MYBPH, MYEOV, MYH7, MYH7B, MYH9, MYL12B, MYL3, MYLK4, MYO10, MYO15A, MYO18A, MYO1A, MYO5C, MYO7A, MYOC, MYOD1, MYOF, MYOZ3, MYRF, MYT1L, NADK, NANOS2, NANS, NARF, NAV2, NAV3, NAXD, NCAPG2, NCKAP5, NCKAP5L, NCOA6, NCOR2, NDFIP1, NDUFB4, NEB, NEDD4L, NEDD9, NEFL, NEFM, NEK6, NELFA, NELFB, NELL1, NEUROD2, NEUROD4, NEUROD6, NFASC, NFATC1, NFATC2, NFIA, NFIC, NFIL3, NFIX, NFKB1, NFRKB, NIPSNAP3B, NKAIN4, NKX1-1, NKX2-2, NKX2-4, NKX6-2, NLRP12, NLRX1, NME2, NMT2, NOD1, NODAL, NOL10, NOL4L, NOS1, NOS1AP, NOS3, NOTCH1, NOTO, NOTUM, NOX1, NOX3, NOXA1, NPDC1, NPFFR1, NPHP4, NPL, NPM2, NPSR1, NPTX1, NPTX2, NR2E1, NR2E3, NR2F6, NR3C1, NR5A1, NRARP, NRBP1, NRIP1, NRK, NRN1, NRP2, NRXN2, NSMAF, NSMCE2, NT5DC4, NTF3, NTM, NTMT1, NTN1, NTSR1, NUDCD3, NUDT22, NUFIP1, NUP153, NUP214, NUP50, NUP93, NXPE1, NXPE4, OAT, OBP2A, OBSCN, OBSL1, ODAD3, OGDHL, OLAH, OLFM1, OLFM2, OLFML2A, OLIG2, OLIG3, OMA1, ONECUT1, ONECUT2, ONECUT3, OPA3, OPCML, OR1F1, OR2S2, OR6S1, ORM1, OSBPL2, OTOG, OTOS, OTX2, P2RX2, P2RX3, P2RY6, P4HB, PABIR3, PABPN1L, PACS2, PAGE4, PAK1, PALD1, PALM, PALM2AKAP2, PAMR1, PAPOLA, PAPPA, PAPSS2, PAQR7, PARD3, PARD3B, PARP15, PARVA, PATL2, PAX2, PAX6, PBOV1, PBX1, PBX3, PC, PCBP3, PCCA, PCDH12, PCGF3, PCNX2, PCSK2, PCSK6, PCSK7, PDCD6, PDCL, PDE10A, PDE4D, PDE5A, PDE6B, PDGFB, PDIK1L, PDLIM2, PDLIM7, PDPR, PDRG1, PDXK, PEAK1, PEAK3, PEAR1, PEBP4, PEMT, PER3, PEX14, PFKFB4, PFKL, PFKP, PGAM1, PGAM2, PGBD5, PHACTR3, PHB2, PHC1, PHC2, PHF12, PHF21B, PHLDB1, PHLDB2, PIERCE1, PIEZO1, PIEZO2, PIGR, PIK3R1, PILRA, PITPNA, PITPNM2, PITPNM3, PIWIL4, PKD1L1, PKN3, PKNOX2, PKP4, PLA2G12B, PLA2G2A, PLA2G3, PLA2G4D, PLA2G6, PLAC8, PLAT, PLCB1, PLCH2, PLD2, PLD4, PLEC, PLEK, PLEKHA2, PLEKHA3, PLEKHA4, PLEKHA6, PLEKHG4B, PLEKHM2, PLEKHO2, PLOD2, PLPP5, PLS3, PLTP, PLXNA1, PLXNB2, PLXNB3, PLXND1, PMEPA1, PNCK, PNKP, PNMA6F, PNPLA3, PNPLA7, POLA2, POLG, POLM, POLN, POM121L12, POMGNT2, PON3, POTEA, POU2AF1, POU2F2, POU4F2, PPARGC1A, PPARGC1B, PPFIBP2, PPIAL4E, PPIF, PPP1CA, PPP1R12C, PPP1R13L, PPP1R16B, PPP1R1B, PPP2R1B, PPP2R2D, PPP3CC, PPP4C, PPP6C, PPP6R1, PRDM11, PRDM12, PRDM15, PRDM16, PRELID2, PREP, PRKAG2, PRKAR1B, PRKCA, PRKCD, PRKCG, PRKCZ, PRKD1, PRKD2, PRKDC, PRKG2, PRKN, PRLHR, PRLR, PRMT8, PROZ, PRPF40B, PRR16, PRR18, PRR20G, PRR36, PRR5-ARHGAP8, PRR5L, PRRX1, PRSS16, PRSS57, PRTFDC1, PRXL2A, PSD3, PSMD9, PSMG3, PTAFR, PTCRA, PTF1A, PTGDR2, PTGER2, PTGER3, PTGES2, PTK2, PTMA, PTMS, PTP4A2, PTPA, PTPN1, PTPN14, PTPRE, PTPRG, PTPRH, PTPRJ, PTPRN, PTPRN2, PTPRS, PTTG1IP, PWWP2B, PXDN, PXMP2, PXYLP1, QPRT, QRICH2, QSOX1, QSOX2, R3HCC1L, RAB11FIP1, RAB12, RAB21, RAB25, RAB27B, RAB2A, RAB3B, RAB3GAP1, RAB3IL1, RAB40B, RAB40C, RAB9A, RABL6, RAC1, RACGAP1, RAD51B, RADIL, RAF1, RAI1, RAI14, RALB, RALGAPA2, RALGDS, RAP1GAP, RAP1GAP2, RAP2A, RAPGEF1, RAPGEF3, RAPGEF4, RAPGEF5, RAPSN, RARRES1, RASGRF1, RASGRP2, RASL10A, RASSF1, RASSF10, RASSF6, RAVER1, RAX, RB1, RB1CC1, RBBP7, RBFOX1, RBFOX3, RBM38, RBM47, RBMS1, RBMS3, RBPJ, RCCD1, RCN2, RCOR1, RDH12, RECK, REEP6, REG4, REP15, RER1, RERE, RETN, RETREG1, RETREG2, REXO1, RFESD, RFPL2, RFTN1, RGCC, RGL1, RGL3, RGS13, RGS3, RGS8, RHBDL2, RHBDL3, RHCG, RHEB, RHOV, RILPL1, RIMBP2, RIMS3, RIN2, RIN3, RIOK1, RIPOR1, RNASE9, RND3, RNF10, RNF103-CHMP3, RNF130, RNF186, RNF19A, RNF19B, RNF212, RNF215, RNF24, RNF32, RNF6, ROBO1, ROBO3, ROPN1L, ROR1, ROR2, RP1, RPH3A, RPL17, RPL18, RPL18A, RPL3, RPL7, RPRD1B, RPS6KA2, RPS6KC1, RPTOR, RRBP1, RREB1, RSPH10B2, RSPH14, RSPRY1, RTCB, RTN3, RTN4, RTN4RL2, RUNDC3A, RUNX1T1, RUNX2, RXRA, RYR1, S100P, S100Z, SACK1A, SACK1C, SACK1F, SALL1, SALL4, SAMD13, SAMD4A, SATB1, SBF1, SBK2, SCAMP2, SCAMP4, SCAMP5, SCARA3, SCARB1, SCARF2, SCART1, SCMH1, SCN1B, SCN2B, SCRN1, SCUBE3, SDC2, SDK1, SDK2, SEC14L6, SEC61A1, SECTM1, SELE, SELENOM, SELENOP, SEMA3A, SEMA3B, SEMA4B, SEMA4F, SEMA6A, SEMA6B, SEMA6D, SEPSECS, SEPTIN4, SEPTIN9, SERGEF, SERINC4, SERPINA5, SERPINA7, SERPINE3, SERPINH1, SETBP1, SETD3, SF3A2, SFMBT1, SFMBT2, SFRP2, SFRP4, SFRP5, SFT2D1, SFTPA1, SGCZ, SGMS1, SGMS2, SH2B2, SH2D4A, SH2D5, SH2D6, SH3BP2, SH3BP4, SH3BP5, SH3GL1, SH3GLB2, SH3PXD2A, SH3PXD2B, SH3RF3, SH3TC1, SH3TC2, SHANK1, SHANK2, SHANK3, SHB, SHC2, SHH, SHISA4, SHISA7, SHISA9, SHQ1, SHROOM3, SIDT1, SIDT2, SIGIRR, SIGLEC5, SIGLEC6, SIPA1L2, SIRAL1, SIRAL2, SIRPA, SIRT5, SIX6, SKAP1, SKAP2, SKI, SKOR1, SKOR2, SLC10A6, SLC11A1, SLC12A2, SLC12A5, SLC12A8, SLC13A3, SLC16A13, SLC17A6, SLC17A7, SLC17A9, SLC22A11, SLC22A12, SLC22A23, SLC22A3, SLC25A14, SLC25A21, SLC25A27, SLC25A48, SLC29A3, SLC2A10, SLC2A12, SLC2A13, SLC2A2, SLC2A5, SLC2A9, SLC30A3, SLC35C1, SLC35F4, SLC35F6, SLC37A1, SLC37A3, SLC38A10, SLC38A3, SLC39A11, SLC39A13, SLC44A5, SLC45A3, SLC45A4, SLC47A2, SLC48A1, SLC5A2, SLC5A6, SLC5A9, SLC67A2, SLC6A12, SLC6A13, SLC6A19, SLC6A6, SLC6A7, SLC75A1, SLC7A11, SLC9A2, SLC9D1, SLIT1, SLIT3, SMAD1, SMARCD3, SMG6, SMG9, SMIM39, SMIM41, SMIM7, SMPD3, SMTN, SMTNL1, SMYD3, SNAP47, SND1, SNED1, SNN, SNRPN, SNTG2, SNX10, SNX29, SNX8, SOAT2, SOD1, SORBS1, SORBS3, SORCS2, SORL1, SORT1, SOST, SOX13, SOX14, SOX18, SOX5, SOX8, SP4, SP6, SPAG16, SPAG17, SPATA1, SPATA13, SPATA19, SPATA6, SPATS2L, SPDEF, SPECC1, SPEG, SPEN, SPG7, SPIRE2, SPMAP2, SPON1, SPON2, SPPL2B, SPRY2, SPSB1, SPSB4, SPTBN1, SQOR, SREBF1, SRGAP2, SRPK2, SRRM2, SRRM3, SRRT, SSBP2, SSBP3, SSC4D, SSC5D, SSH1, SSH3, SSTR1, SSTR2, SSUH2, ST18, ST3GAL1, ST3GAL3, ST3GAL4, ST6GAL1, ST6GAL2, ST6GALNAC4, ST8SIA3, STAB1, STARD10, STAT5B, STEAP3, STIM1, STIM2, STK10, STK11, STK17B, STK24, STK3, STK32B, STK32C, STK39, STK4, STON2, STPG1, STRIP1, STRN3, STX10, STX1A, STX1B, STX2, STX8, STXBP1, SULF1, SULT1C4, SUN1, SUN2, SVEP1, SVIL, SYBU, SYCP2L, SYN3, SYNE3, SYNGR1, SYNGR2, SYNPO, SYT15, SYT16, SYT17, SYT5, SYT6, SYTL1, SZT2, TAB1, TACC2, TACC3, TAF12, TAF1B, TAF3, TAF4, TAF7L, TAFA5, TAGLN2, TAL1, TANGO2, TAOK3, TAS1R3, TBC1D1, TBC1D14, TBC1D24, TBC1D2B, TBC1D9, TBCD, TBKBP1, TBL1X, TBR1, TBX20, TBX3, TCAIM, TCEA2, TCERG1L, TCF12, TCF23, TCFL5, TCIRG1, TDRD10, TDRD3, TDRD5, TDRD9, TDRP, TEAD1, TEAD3, TECPR1, TEKTL1, TEN1, TENM2, TERT, TES, TESC, TET3, TEX29, TEX44, TEX51, TFB1M, TFCP2L1, TFEB, TG, TGFBI, TGFBRAP1, THAP12, THBS4, THPO, THUMPD2, TICAM1, TIFAB, TJP2, TKT, TLE1, TLE3, TLL1, TLX1, TMEM106A, TMEM11, TMEM131L, TMEM132C, TMEM154, TMEM169, TMEM171, TMEM175, TMEM176A, TMEM181, TMEM184B, TMEM185B, TMEM190, TMEM210, TMEM225B, TMEM235, TMEM259, TMEM266, TMEM268, TMEM273, TMEM35A, TMEM51, TMEM54, TMEM59, TMEM63A, TMEM71, TMEM74B, TMEM86A, TMPRSS7, TMT1A, TNFAIP2, TNFSF12, TNFSF12-TNFSF13, TNIP2, TNIP3, TNK2, TNNI1, TNNT2, TNR, TNRC18, TNRC6C, TNS3, TOGARAM2, TOM1L2, TOMM20, TOP1MT, TOR1B, TP53I11, TP73, TPD52, TPD52L2, TPH1, TPM1, TPM4, TPPP, TPRG1, TPSD1, TPSG1, TPST1, TPX2, TRABD, TRABD2A, TRABD2B, TRAF3IP2, TRAF7, TRAIP, TRAM2, TRAP1, TRAPPC14, TRAPPC2, TRERF1, TRIM2, TRIM29, TRIM41, TRIM54, TRIM56, TRIM8, TRIOBP, TRMT2A, TRNAU1AP, TRPM4, TRPM5, TRPM6, TSC2, TSKS, TSNARE1, TSPAN14, TSPAN18, TSPAN32, TSPAN9, TSPEAR, TSPO, TTBK1, TTC23, TTC33, TTC34, TTC6, TTC7A, TTF2, TTLL12, TTLL13, TTLL2, TTLL5, TTYH2, TTYH3, TUB, TUBA3C, TUBA4A, TUBB3, TUBB4B, TXNDC11, TXNRD1, TXNRD2, TYW1, TYW1B, UBAC2, UBASH3A, UBE4B, UBN2, UBQLN1, UBR4, UBR5, UBXN11, UCHL5, UCP2, UGGT1, UHRF1, UMODL1, UNC119B, UNC13A, UNC5A, UNC5B, UNC5CL, UNC5D, UNC80, UNC93B1, UNCX, UNKL, UPB1, UPF1, UPP1, UQCRC1, UROC1, USH1G, USP10, USP24, USP3, USP39, USP4, USP40, USP54, UST, UTP6, UVSSA, UXS1, VAMP5, VANGL1, VAV2, VAV3, VAX1, VEGFA, VGLL4, VIPR2, VPREB1, VPS13B, VPS37B, VPS51, VRK1, VSIG2, VSTM2B, VSX2, VWA5B2, WBP2, WBP2NL, WDHD1, WDR20, WDR26, WDR4, WDR72, WDR86, WDTC1, WFDC2, WIF1, WIPI2, WNT10A, WNT10B, WNT4, WNT5B, WNT6, WNT7A, WNT7B, WNT8A, WRNIP1, WSCD1, WT1, WWC1, WWC2, WWOX, XAGE1B, XAGE2, XBP1, XXYLT1, YBX3, YWHAG, ZACN, ZBTB16, ZBTB17, ZBTB20, ZBTB34, ZBTB38, ZBTB44, ZBTB45, ZBTB46, ZBTB7C, ZC3H12C, ZC3H12D, ZC3H18, ZDHHC14, ZDHHC2, ZFAND6, ZFHX3, ZFP41, ZFPM1, ZFR2, ZFTA, ZFYVE21, ZFYVE28, ZG16, ZHX1-C8orf76, ZHX2, ZIC2, ZMAT4, ZMIZ1, ZMPSTE24, ZNF136, ZNF148, ZNF169, ZNF174, ZNF217, ZNF232, ZNF236, ZNF282, ZNF287, ZNF292, ZNF385A, ZNF395, ZNF423, ZNF426, ZNF441, ZNF469, ZNF503, ZNF511-PRAP1, ZNF516, ZNF518B, ZNF521, ZNF529, ZNF536, ZNF541, ZNF583, ZNF605, ZNF681, ZNF7, ZNF704, ZNF713, ZNF714, ZNF736, ZNF772, ZNF816-ZNF321P, ZNF831, ZP1, ZSCAN10, ZSCAN20, ZSCAN5A, ZZEF1
